Paper: PMC3776747
Gene lists read by software from the paper's tables and supplementary files (Rummagene). Names were converted to human gene symbols, whatever the organism studied; row order is not kept.

Column: pone.0074630.s005.docx-0-Gene
Caption: to identify proteins sharing homology with the GSTCD and INTS12 variants are shown in **Table S1 (A-C)**  A. Results from a Protein Homology Search of GSTCD variant 1 (Accession NP_001026890.2). Search was performed 30/01/2013 using BLAST (Basic Local Alignment Search Tool) (http://blast.ncbi.nlm.nih.gov/Blast.cgi). Accession: protein accession number; Chr: Chromosome; E value: Expect value (E), a parameter that describes the number of hits one can "expect" to see by chance when searching a database of a particular size. B. Results from a Protein Homology Search of GSTCD variant 2 (Accession NP_079027.2). Search was performed 30/01/2013 using BLAST (Basic Local Alignment Search Tool) (http://blast.ncbi.nlm.nih.gov/Blast.cgi). Accession: protein accession number; Chr: Chromosome; E value: Expect value (E), a parameter that describes the number of hits one can "expect" to see by chance when searching a database of a particular size. C. Results from a Protein Homology Search of INTS12 (Accession NP_001135943.1). Search was performed 30/01/2013 using BLAST (Basic Local Alignment Search Tool) (http://blast.ncbi.nlm.nih.gov/Blast.cgi). Accession: protein accession number; Chr: Chromosome; E value: Expect value (E), a parameter that describes the number of hits one can "expect" to see by chance when searching a database of a particular size.(DOCX)  Click here for additional data file
Genes (7): CABS1 TFE3 SPTBN1 AP3B1 TTN DNAH11 EEF1E1

Column: pone.0074630.s005.docx-1-Gene
Genes (6): DNAH11 EEF1E1 TFE3 CABS1 CLIC6 TTN

Column: pone.0074630.s005.docx-2-Gene
Genes (16): SP140 PHF21A TRIM24 KMT2C PHF23 TRIM28 PHF1 PHF13 SP140L KMT2A SP110 PHF19 BAZ2B DPF1 PHF12 MTF2
